Source: Rummagene, which extracts columns of genes from supplementary tables. Genes are given as human symbols even where the study used another organism, and not in the table's order.

Genes (9): ACP5 CYP11A1 FGFR2 LDLR PGR RBP4 SCARB1 SPP1 STAR
Column: main.nxml--Gene
Caption: 2 µL dHEMO and 1 µL cDNA. The primers sequences used are shown in **Table 2**  Real-time PCRprimer sequencesSR-BIReverseLDLRSTARCYP11A13β-HSDPGRRBP4FGFR2SPP1ACP5β-actin

Paper: PMC5945974
